Gene lists read by software from the paper's tables and supplementary files (Rummagene). Names were converted to human gene symbols, whatever the organism studied; row order is not kept.

Genes (8): CXCL11, IL2RA, IL5, IL10, CCL22, PECAM1, CCL23, MIF
Column: srep42929.nxml--ID
Caption: set revealed three negatively associated cytokines (IL5, IL2R, and IL10) (cf. Materials and Methods, **Table 3**)  Cytokines and chemokines significantly associated with PD-L1 expression: serum HER-2/neu (sHER2neu), C-C chemokine ligand 22 (CCL22), soluble epidermal growth factor receptor (sEGFR), Granulocyte-macrophage colony-stimulating factor (GM-CSF), C-C chemokine ligand 23 (CCL23), platelet endothelial cell adhesion molecule (PECAM-1), C-X-C motif chemokine 11 (CXCL11), macrophage migration inhibitory factor (MIF), interleukin 5 (IL5), interleukin 2 receptor (IL2R), interalukin 10 (IL10)Set onesHER2neuCCL22LeptinsEGFRGM-CSFCCL23PECAM-1CXCL11MIFSet twoIL5IL2RIL10

Paper: PMC5339797
